Source: Rummagene, which extracts columns of genes from supplementary tables. Genes are given as human symbols even where the study used another organism, and not in the table's order.

Genes (10): GHRH, ANAPC10, CDC27, PA2G4, MBNL1, RORC, CDKN2A, PSMC1, TPM2, SPINK1
Column: TPJ-110-627-s002.xlsx-S24-Unnamed_2
Caption: we assembled its genome using the combined methods of Nanopore and Hi‐C sequencing (Figure **S1**)  Table S1.The statistics of Nanopore reads Table S2. The length and the number of contigs in each chromosome of E. ferox Table S3. The statistics of genes in each prediction process Table S4. The statistics of repeat sequence Table S5. The 36 genomic blocks (GB) and their intervals in genome of N. colorata Table S6. GB break points in E. ferox genome Table S7. The GB associations in the genome of E. ferox Table S8. The P‐values of χ2 test on the number of genes retained between sub‐genomes in each ancestral chromosome Table S9. The P‐values of χ2 test on the number of genes retained between pairs of sub‐genomes in each genomic block Table S10. The large fragments missing in sub‐genomes of E. ferox Table S11. Number of paralog gene pairs differentially expressed in six different tissues Table S12. Testing for significant differences in KS values between N. colorata and E. ferox sub‐genomes Table S13. Testing for significant differences in KS values between N. colorata and E. ferox sub‐genomes in each genomic block Table S14. Testing for significant differences in KS values between V. cruziana and E. ferox sub‐genomes Table S15. Testing for significant differences in KS values between V. cruziana and E. ferox sub‐genomes in each genomic block Table S16. The number distribution of the six topologies in the 12 ancestral chromosomes Table S17. The three sub‐genomes identified in E. ferox genome Table S18. Testing for significant differences in KS values between sub‐genomes of E. ferox Table S19. Enrichment of tissue‐specific genes Table S20. GO function enrichment of SSMG Table S21. Polyploidy gene retention and selective pressure of cluster genes of E. ferox Table S22. Expression of different functional genes in early adult and adult leaf Table S23. The number and id of genes for cell division and expansion in A. thaliana, E. ferox and N. colorata Table S24. Expression of gene families associated with cell division expansion in E. ferox Table S25. Expression of gene families associated with phytohormone, ribosomal protein and photosynthesis in E. ferox  Click here for additional data file

Paper: PMC9314984
